Paper: PMC9618568 (part 42 of 47)
Source: Rummagene, which extracts columns of genes from supplementary tables. Genes are given as human symbols even where the study used another organism, and not in the table's order.

Column: 41467_2022_34255_MOESM5_ESM.xlsx-PT2-Unnamed_0
Caption: Supplementary Data 2
Genes (1214): RBBP8, PLEKHG3, EPSTI1, NF2, LOXL1, ACACB, TBC1D1, EPB41L4A, MANBA, COL8A1, STK38L, ELL2, C12orf75, RNF149, DDX5, CD55, NPR3, SATB2, ADK, FBXL13, BCL2L1, VOPP1, LMNA, TBC1D19, MYO3B, PSD3, TJP1, GNAI1, FRY, LIF, HSP90B1, PLEKHH2, TUFT1, FGFR2, METAP2, JADE1, RHEB, OSBPL3, ADAM12, DCBLD2, MDFIC, TBC1D16, MCTP2, SPATA13, NAALADL2, TRPC1, ARSJ, CNTN4, SLC35D4, LITAF, ANKRD10, ESYT2, UBAP2, KMT2A, GSN, LMCD1, ATF6, SAMD4A, NUAK2, CREM, SERINC5, CFDP1, LPP, GRAMD2B, SOX6, SLC45A4, CLIC4, NEDD4L, MMP24, ABCC4, SNRK, FAAH2, GPC4, TBC1D12, SMARCA2, LGR4, PROSER2, FOXK1, KCNS3, MFHAS1, FNDC3A, MITF, PLEKHH1, ATXN7, DGKH, ACSL4, DENND1A, MSN, CRISPLD2, NALF1, SLC49A4, WWC1, SRRM2, NFIB, FOXP2, FRAS1, MAPK1IP1L, MEI4, PARD3, STX3, MTUS1, MIDN, TSHZ2, CREB5, RAB27A, SLC4A7, USP12, DSTN, CXCL1, GLS, PUDP, MGAT5, SDK1, KALRN, TNC, HLA-A, ARNT2, NECTIN3, NRP1, ARGLU1, SGPP2, IL17RD, ST3GAL3, ACACA, MGLL, LSAMP, PER1, CACNA1C, NHS, GPR176, UBASH3B, CNN3, MINDY2, SEL1L3, SUGCT, SPIRE1, PLAAT3, ZC3HAV1, ABCA5, PRICKLE1, TIMP3, DMD, RECK, SORBS2, FGF13, LATS2, CCDC146, AAK1, WDFY2, IGFBP7, ZMAT1, RCAN2, SFMBT1, HSP90AA1, PTBP3, MTHFD2L, CDC42SE2, PTP4A2, PTPN14, FAM135A, STRN, TRA2B, ACSM3, SNTB1, BCLAF1, CERS4, SULF2, TMEM259, MTA3, STK32B, LBR, SLC17A1, PITPNC1, CHP1, DLGAP1, IQGAP2, TNS3, SPTBN1, NEDD4, NRG1, KIF13B, LAMB1, SYNPO2, MSRB3, NEBL, MCC, CA12, ZBTB20, COBLL1, C6orf132, SMURF2, ACSM2A, ACSM2B, PTPRK, HIPK2, ESRRG, PACS1, ST6GAL1, ZFAND5, SLC12A1, CNNM2, CHL1, PRKCA, FXYD2, FARP1, SETBP1, PAWR, TBC1D14, DPYD, MAP3K21, CDH1, OGT, NR1H4, SULF1, ALPK2, ZFPM2, TTC28, DRC11, LIPA, RASGRP1, TIMD4, HS3ST1, NR6A1, NEGR1, SLC38A2, LRRFIP2, SORBS1, OSBPL9, CRLS1, ZNF462, NMNAT3, RBM25, CTSD, FGF14, P3H2, PLPP3, CAPN12, PDK4, GOLGA8A, FMN1, THUMPD1, SLC37A3, MAPK14, TERF2IP, TNFSF10, HNRNPA2B1, FSTL3, PHF3, ERI3, DIP2B, CACNA1D, GPR137B, NR3C2, SLC16A5, CRIM1, NOS1AP, RIPOR2, PCGF5, YJU2B, MYO1B, SNTB2, NUCKS1, IL4R, KITLG, ABCC5, NSD2, UBE2Q2, PTPRG, QTMAN, EDN1, KDM1B, PLPP1, IFNAR2, GABRP, MYL6, PTGER3, NLGN4X, ARID4A, CIRBP, SLC8A1, DPY19L2, RAB31, MYO9B, PMEPA1, SLC7A1, KIF13A, ZC3H7B, RNF145, ZNF331, TRIM2, UMAD1, CD59, BMERB1, WSB1, STARD13, MYH10, SHISA9, KCNIP4, SNED1, ROBO1, SLC35F3, PCM1, BOD1L1, GLIS1, PTPN1, TRABD2B, PROM1, GRAMD1C, FGD6, UTY, HNF4G, UTRN, CRPPA, UNC5D, CHST9, XPR1, CCM2, RERG, SMAD2, GPRC5A, RBMS2, PTPRJ, BMPR1B, ZNF43, PRICKLE2, PHF14, AXL, TLE1, PDLIM7, NBEA, STS, C6orf62, PTPN21, SPP1, PDZRN3, SLC16A12, SLC41A2, AGAP1, BACH2, THSD4, GPC5, NABP1, TANC2, MYO3A, ACTG1, IFT88, MAP4, RGL3, IFT43, DEPTOR, BTBD9, RAPGEF1, TTLL7, PLCE1, WWC2, ROR1, NARS2, MTERF1, PTPN13, BHLHE40, CDK14, TLN2, DENND5B, NMT2, ANKRD33B, CHN1, PHLDB1, USH1C, CD24, SIPA1L2, CLCN3, UBE2E1, RAI14, RSU1, GNGT1, CELSR1, KIF21A, BICD1, VPS13D, TACC2, KIF26B, SUSD6, CBLB, RPP38, ERBB4, SMCHD1, TNFAIP2, GLYAT, RHOBTB1, RNF10, GNAS, NFKB1, SPECC1L, DIAPH3, CADPS2, ITGA1, ABCB1, MOB3B, ARHGAP32, CNKSR3, ALDH1A2, TOP1, GPR132, ANKH, SASH1, LPGAT1, MSR1, CLASP1, WDR43, RIMKLB, KIAA1958, RCAN1, MEIS2, MB21D2, PEAK1, HOXB3, DUSP16, FOS, CYS1, SYNDIG1, VMP1, TJP2, FKBP5, ARHGEF28, DENND5A, CSGALNACT1, VAV3, PLCB1, EMP1, NFIA, SIM1, NTN4, PLXDC2, MUC1, CD2AP, SLC16A10, PDZK1, TNRC6A, AHI1, GALNT18, NFKBIZ, STK24, MPPED2, CDK6, GLIS3, TMBIM6, MYCBP2, MTSS1, ABCC1, IGF2BP2, ZNF609, TMTC2, SH3D19, SLC1A1, FAT1, MAML3, CHD3, PCED1B, FTCD, PNISR, RRAS2, BLNK, PPP1R9A, PICALM, CORO1C, TSC22D1, BCR, ZEB2, RASEF, TTC27, DNAH5, ENAH, HNRNPU, CLSTN2, PAK3, PCNX2, TNFRSF11B, KIZ, PPFIBP1, TES, TPM1, IL15, STK33, TMEM245, AKAP13, EPHA7, CDHR3, SH3YL1, TET2, PLOD2, ZNF385B, TMEM117, JAK2, MACF1, VGLL4, ZNF83, RASA1, PRKAG2, FAT3, SOX5, PPM1D, EGLN1, TFPI2, CELF1, TCF7L2, TANGO6, MTMR12, GNB1, RPL13, AR, IL18, FHOD3, LDLRAD3, PRUNE2, USP31, SNX30, LRMDA, FLNB, PACSIN2, FNIP2, UBE2D2, DOK6, PLA2R1, MAN1A1, CRYBG1, DMXL2, INPP4A, CCN2, NDUFA10, DIXDC1, RAB3IP, SLC38A1, TBC1D4, VPS13A, CDH6, PDE3A, AFAP1, RAP1GAP2, LTBP2, EFNA5, ATP13A3, LDB2, NPNT, PRDM16, LENG8, FRMD5, SGPP1, SMYD2, ENTREP2, DOCK11, SLIT3, CRADD, KCTD8, SESTD1, CUBN, CCDC6, TMEM163, SAT1, HERC1, TRA2A, PAQR5, SRGAP1, PRPF38B, SEC14L1, CEP70, COTL1, ABI3BP, PON2, SPTLC3, ACLY, ASPH, GRB10, ADGRA3, BCAR3, BICC1, TOX3, SIK3, TNIK, SEPTIN11, ITGA3, FREM2, AGFG1, TBL1X, KCTD16, SHMT1, PDE7A, GFRA1, UGT2B7, GRIP1, RBFOX1, TSPAN5, NT5DC3, CCSER1, TMEM178B, TGFB2, RHOBTB3, ADAMTS3, DACH1, SHB, SLC2A9, EXT1, EEA1, ASTN2, SGMS1, RALGPS2, GALNT10, PBX3, JAK1, NXN, STAT3, TRIO, TCF25, EGFR, EXOC6, ITGB3, SCN2A, NFAT5, DLGAP4, ACTN4, ADAMTS16, SPATS2L, MECOM, KLHL13, MCF2L, ELF2, MYO5B, SEMA3C, CEP350, SLC2A3, PLEKHG1, GNAQ, SCMH1, CASK, ZFYVE16, SEMA4B, MYLK, CCNL1, VCL, SMAD3, TAF1B, GDA, LRRFIP1, PRKCI, TCF4, SLC22A5, AFF2, SPART, KLHL5, FREM1, RBMS3, ELF1, CSTPP1, TOX, CTNNAL1, ATP8A1, NAA50, ITGB8, NIBAN2, RFFL, PIK3CB, UGT2A3, ITGA6, MET, NHSL1, LYST, AZIN1, PHLDB2, CD200, ACSL3, JARID2, ANTXR1, SOD2, MYRF, ZRANB2, CD44, DDAH1, AUTS2, MAP3K13, MACC1, PLS1, STOX2, VEZT, ARHGEF10, MYO10, RANBP2, MYEF2, TRPS1, PPP2R5C, CDR2, MGST1, RAPH1, TLL1, KAZN, B4GALT1, PXDN, TENM4, RAPGEF5, SLC22A2, ROBO2, KIF1B, FILIP1L, MBP, SLC25A29, DIAPH2, PSAP, SULT1C2, MTMR3, TMEM131, CHSY1, KCNQ3, MAP3K7CL, CLU, DCLK1, RASAL2, CTTN, MYO5A, CARHSP1, BEND7, BCKDHB, PAPSS2, BMPR1A, CAP2, GNA14, KLHL29, GIPC2, ARHGEF7, VPS13C, BMP1, NKAIN4, PLCB4, EVA1A, SSBP3, TCF7L1, SCIN, EIF2AK3, EEF1A1, HSD17B4, SLIT2, HOMER1, PAX8, LCORL, RNF144B, SUPT3H, CSNK2A1, LPIN2, WNK1, HRH1, PPP1R13B, SVIL, NR4A1, SCNN1A, IRS1, CELF2, SRSF5, BBOX1, COL27A1, ARHGAP26, BCL2, SNX2, ZNF124, ADGRF1, RHEX, ANKUB1, VAPA, TUSC3, ARHGAP42, FNBP1, KHDRBS1, ANXA4, ASIC2, ASAP2, NPRL3, OXR1, ANK3, MTCL1, DAB2, SLC26A7, PAPPA2, IPO9, PTPRD, IQCJ-SCHIP1, ACTN1, TTC7B, DTNA, FHL1, ITGB6, FBXL2, SPAG16, PKHD1, LRRN2, KIFC3, PUM3, DZIP1, CLDN1, EPB41L3, RUSC2, RUNX2, NREP, RBM39, SHTN1, PLCL2, SGMS2, ANKIB1, ABCC3, TSPAN18, RALGPS1, HSPG2, KCNT2, SULT1C4, ARHGAP18, ANXA1, PRKG1, SIPA1L3, PHACTR1, VTI1A, PTH2R, KCNMB2, LYPLAL1, PBX1, BAZ1A, TGFBR3, CCDC50, DDX10, ANXA3, ITSN1, GRK3, MAGI3, RAB11FIP3, UGCG, ENPEP, TENT4B, NCKAP5, RNF24, ACSM1, MYO1D, MPHOSPH8, PPARG, SACS, ALDH1A1, CAMK1D, PTPRE, NOVA1, CALD1, GPRIN3, XKR4, KCNIP1, DNM1, SBSPON, NEK11, GOLGB1, ADGRG6, KMT2E, DCDC2, FBLIM1, TAOK3, FGFR1, H6PD, STIM2, MAPKAPK2, L3MBTL4, GSE1, SNX25, S100A6, PPP1R12B, TOM1L1, CCDC14, KIAA1549, SLC44A3, HIP1, ATP2B1, CD46, IPCEF1, KANK1, EYA3, ZNHIT6, CCDC171, CENPC, CCDC198, TGFBR2, ACSS3, PTPN9, SHANK2, SMC6, SPON2, APBA1, PDZD8, RIPOR3, KCNJ16, SGIP1, NAMPT, HNRNPDL, EHHADH, MAGI2, GPI, KDM7A, TEAD1, CPM, NEK6, LTBP3, MALT1, PLCH1, CLIP1, COL4A1, PHYKPL, ADGRL2, RNF150, GCNT2, NLK, TANK, ATRNL1, BLTP1, YTHDC1, CLCN5, WDR72, IFFO2, PRP4K, ADAMTS9, VPS37B, LMO7, DDX24, TFPI, GPR135, COL4A5, TENM3, TTC3, USP32, JUND, CPEB4, PDE5A, COL23A1, ZNF385D, KLF7, IQCK, LARP1B, TBC1D22B, VCAM1, PXDC1, LRP5, LRRK2, COL4A4, GPC6, MAP3K1, RPS6KA2, SLC14A2, TRMT11, DAPK1, CDH2, IVNS1ABP, ZSWIM4, AGPS, AHR, CTNND1, MEF2A, FAM20C, GATA3, CEP112, MSI2, PPP1R13L, LLGL2, KANSL1, SLC20A2, SKAP1, ICA1, PPA1, MBNL1, USP53, RNF121, PELI2, PFKFB3, TCF12, ETV6, AFF3, ADAMTSL3, HYDIN, HSPA12A, CYP3A5, SPNS2, RELB, NPTN, ACTR3, MPRIP, MICAL2, VAV2, ATP6V1A, ATP2C1, TPK1, SFMBT2, ARHGEF3, ATP1B3, SNX9, SRGAP3, DNAJC6, ATXN10, ADAMTS10, PDGFC, COL4A3, EPB41, WFDC2, EHBP1, ATP1B1, LDLRAD4, PTH1R, HIVEP2, ANKS1B, GLCCI1, PDE10A, MAML2, CHD2, CCNH, PDLIM1, VPS41, C3, FCHO2, GULP1, GHR, DLG1, DYRK1A, FUT8, LRP2, TPST1, SHROOM3, NRG3, THBS2, FGF2, PDE3B, GNG12, TACC1, ABLIM1, DYNC2LI1, EBF1, PRKRIP1, INPP4B, RETREG1, IL1RAP, CDK17, DOCK4, LIFR, LRRC49, CCDC30, FANCC, GPCPD1, DNAAF4, EPB41L2, MAGI1, FMNL2, HNRNPA3, ZNF292, CYTH1, ARL15, HERC3, ARFGAP3, ANO10, GIT2, PPFIA1, ITGAV, SYNE1, MIA2, COL18A1, SOS2, ATP1A1, CDC14A, ANKRD13A, TP53BP2, IMMP2L, SLC25A36, CFH, FBXO34, COL4A2, NOX4, SHROOM2, EPHB2, PCDH9, PMM2, TNS1, AP1S3, MICAL3, RGS12, GUCY1A1, RBPJ, NFIX, NDRG1, SLC11A2, LIMA1, ADGRG1, SYTL2, CSNK1A1, NAV2, RARB, NOTCH2, MAL, NPAS3, RFX2, CPEB3, ABR, SLC44A1, CASR, ACSS2, FAM20A, COL5A2, PIK3C2G, AMOTL2, FOXO3, HDAC4, KIRREL1, MAP4K4, ARPC2, HAVCR1, ETNK1, MAP3K9, INSR, MYH9, RHPN2, SH3BGRL, BNC2, EZR, OSMR, ARRDC3, CLCF1, GMDS, AGBL4, SEPTIN9, CAMK2D, P4HA1, NCEH1, CORO2B, KLF6, ZDHHC14, SLC44A5, SDCCAG8, ZNF10, LSM14A, CEP170, PTPN11, TNFRSF19, ARHGEF38, ITM2B, WNT2B, TFCP2L1, PTMA, TMTC1, PCDH7, KCNJ15, ANKRD44, AVEN, ITGA2, NEDD9, ZNF608, APBB1IP, APBB2, CAB39, PACRG, AGMO, CCDC178, SH3RF1, PELI1, ARL17B, DDX17, PLSCR1, KCNB2, KRT7, OSBPL10, SEC62, LAMC1, CACNA2D3, KSR2, YBX3, MPDZ, SIPA1L1, FOXN3, PDE1C, STRN3, RAB8B, KCNJ3, ZFHX3, PCSK5, PALLD, ADAMTS1, ANKLE2, GALNT14, NPAS2, STXBP5, USP36, ATP11A, PTPRF, APP, SRPK2, GBE1, UBE2E2, PDE1A, AOPEP, ACTB, SF3B1, EFCAB13, TBC1D9, PLCG2, HABP4, MOB1B, RASSF8, FIGN, RBM47, PROS1, NUP160, CREB3L2, APLP2, ATP6V0E1, NNMT, NDST1, GPR39, GRHL2, HOXD3, PAPLN, ITPR1, CNTNAP3B, NUMA1

Column: 41467_2022_34255_MOESM5_ESM.xlsx-PEC-Unnamed_0
Caption: Supplementary Data 2
Genes (689): SERPINE1, LCORL, CNTN3, FNBP1, RARB, PAPSS2, ANXA5, TNC, OSBPL10, ENTREP2, MYEF2, NR3C2, NFIA, ITGAV, MUC1, MCTP2, CAB39, FREM1, RANBP2, SGIP1, SDC4, ACTN1, CEP112, MAL, CMIP, PSD3, TGFB2, CRIM1, TMEM51, PER1, XYLT1, SLC26A7, PPARGC1A, PDE5A, ADGRG6, ERRFI1, AFF3, NECTIN2, SCNN1A, CAMTA1, CCN1, IVNS1ABP, EPB41L2, VCAN, MCU, FBXL7, GPR176, AIF1L, GOLGA8B, MYO6, ADGRG1, FNDC3A, CLIP4, DUSP1, RUSC2, DMD, DPYSL3, NDRG1, KIF13B, CTNND1, ZFP36L1, KLHL2, ABCC3, SLIT3, USP25, GIT2, SIK2, HNF1B, AFDN, EPAS1, CCDC85A, BICD1, HIPK2, DTNA, PDE1C, UBE2D2, FREM2, NEDD9, EYA3, ZBTB16, LRP2, ANXA1, CYRIB, EEF1A1, SNX29, FOXN3, THBS1, CA12, NR6A1, RRAS2, MAGI2, ACSL4, TNNT2, COL11A1, CCNL1, EPB41L5, PLEKHH2, GAREM1, ACSL3, SH3RF1, FNBP1L, LLGL2, MEGF9, ADAMTS9, SCN2A, CD44, RAPGEF5, MYO1C, MTUS1, RALYL, FBXO17, PCED1B, STRN, DDX17, CHL1, FAT1, NAV2, PTPRJ, DLGAP4, PAG1, NAALADL2, TBC1D14, PAPPA2, CPEB4, AFF1, COL4A2, FHL2, PPM1H, SRSF4, SH3BP4, NPAS2, PHACTR1, CPEB3, MICU1, TAOK3, DLC1, PDZRN3, PTPRO, RHOB, VCAM1, MLXIP, TRPC1, CELF2, COL6A1, ATP1B1, CCSER1, MAPK14, NTM, PAXBP1, ELOVL5, CHP1, PLXNB2, PLPP1, DENND5B, ARL17B, RBMS3, PDE3B, MICAL3, MAGI3, GOLGA8A, SPIRE1, ZBTB44, VTI1A, SLIT2, SLC35F4, NEDD4L, PROM1, PLOD2, ZNF704, GALNT10, TMEM163, RAPH1, NPR3, FAM20A, CALD1, MAMLD1, IL15, SGPP1, UBAC2, FRY, ANTXR1, ATP1A1, LRBA, ASAP2, PRICKLE1, SLC25A37, ARFGAP3, FAAH2, CTNNAL1, LUC7L3, MMP7, HNRNPLL, RCAN2, MYO9A, BMERB1, SAMD12, NRG1, ESRRG, MAP2, FHOD3, CFH, SORT1, ATP8B1, RBPMS, ZBTB7C, LRP1B, CDH6, PPP1R12B, PRKAG2, SLC16A5, KIRREL1, EXT1, CLIP1, TOP6BL, GNAI1, VPS37B, ABLIM1, SYNE2, ANKS1B, SHANK2, RBM25, KLF7, IL1R1, DNM1, ARL13B, PAPPA, RNF213, KCNJ15, SKAP1, APBA1, SPSB1, SCIN, PFKFB3, PLXNB1, LENG8, TMTC2, IGFBP7, CLDN1, LAMA5, STK39, CRISPLD2, ANKRD36, UTY, SUSD6, SOX6, DCBLD2, HDAC9, ROBO2, SSBP3, PRDM16, ARHGEF38, LRRK2, ENSA, PGCKA1, CYS1, CYFIP2, GHR, SEMA4B, CCDC198, PRUNE2, EHBP1, RFTN1, TGFBR1, PER3, ACTG1, ICA1, P3H2, DACH1, AHR, KIRREL3, PLEKHA5, TOX3, RREB1, PAK3, HOMER1, PATJ, MFHAS1, NPAS3, UBAP2, AHNAK, GLCCI1, NHS, GMDS, FOXO1, ATP6V0E1, DPP6, PALLD, CPLANE1, ITGA2, BCAR3, ARHGAP10, MEIS2, PLCG2, DZIP1, ABTB2, MAN1A1, SPATS2, ASTN2, GLDC, NCKAP5, RGL3, GPC4, ANK2, ARHGAP24, TOX, LIMCH1, PROS1, CABIN1, PTH1R, SLC25A29, SORBS2, XKR4, CTTNBP2, INSR, PKHD1, LGR4, ITGA6, BICDL1, ABCC5, ACSM2A, GULP1, RHEB, PLXDC2, OBSCN, SRGAP1, FGFR2, STARD13, NFKBIZ, NEBL, DIP2B, FGD4, ITGB6, HOXD3, FNIP2, TNFAIP2, CYTH1, KLHL29, EYA2, ABCC4, MYO10, TIMP3, PAWR, TMOD3, COL4A3, CARMIL1, RHPN2, BNC2, MYOF, EPS8L2, BKGD, SYNPO2, PLEKHG3, CCNL2, PDLIM1, SMAD3, ELF3, ARHGEF28, RALGPS1, DOCK11, ACACB, RAPGEF1, SKI, NOTCH2, HDAC4, PTPRD, MAGI1, RHBDD1, PDLIM5, PDXK, BLNK, EFCAB13, BBOX1, KANSL1L, VAV2, CASR, RERG, CDH2, KCNJ3, FRMD3, COL6A2, TRPM3, ZC3H7A, APBB2, NXN, SDC2, GPRIN3, PTH2R, OTUD7B, DOCK4, HSPA12A, SSH2, ADK, COL4A5, FHIT, ZFHX3, CD55, ZFPM2, UNC5C, FRMD4A, SHISA9, ROR1, HPN, UGCG, RIC1, GPHN, PHLDB1, MYO1B, PDE10A, ACSS3, COBLL1, GRHL2, ZNF462, NCOR2, NALCN, DOCK8, BCAM, LONRF1, MYLK, SIM1, TUSC3, SPOCK1, ST6GAL1, NRG3, GCNT2, DLGAP1, PDLIM7, ABI3BP, BICC1, TANK, MYL9, CLCN5, SLC4A11, TNS1, AUTS2, ITPR2, ZNF331, KSR2, COL8A1, PLCL2, RIC8B, PARVA, KCNT2, PAQR5, BTBD7, NFAT5, PDE1A, MOB1B, CHSY1, RASGRF2, THRB, EVA1C, WWTR1, PIK3C2G, WDFY2, ARHGEF10, BNIP3L, POGZ, RNF24, TLE4, MAML3, RCAN1, ATP1B3, AEBP1, SLC14A2, GALNT14, RBM47, TBC1D9, CHIC2, PTPN14, PIK3R1, ANXA4, CLMN, SGCD, MGLL, RAI1, IQGAP2, GRAMD1C, UACA, EGR1, TSHZ2, TRHDE, EDIL3, LSAMP, MTMR10, FYB2, TMEM117, PHACTR4, NMD3, PPARG, TPM1, ADAMTS3, IMMP2L, CLCN3, PTPRG, MBP, PCCA, FLNA, KLHL13, DCDC2, KIZ, MPPED2, ATP13A3, PRKCA, RALGPS2, HMGB1, PDE4D, FMN1, FRMD4B, TRABD2B, COL12A1, KCTD1, ADAMTS16, KCNIP1, DAPK1, RASSF7, S100A6, TENM3, DST, BMPR1B, SRSF10, VPS41, NFX1, OSBPL3, ANKRD33B, DNAH14, WWP1, TRPS1, ATRNL1, MAP7, PPP2R3A, NFIB, SLC12A1, PARD3B, RHEX, GATA3, SIPA1L2, UBASH3B, COL4A4, SYNE1, PLCB1, ARNT2, CACNA1D, NTN4, MTSS1, HOXB3, RAI14, HRH1, CDH11, B4GALT1, LRFN5, UGT2B7, ADGRF1, SNRNP70, SEC14L1, ERBB4, RHOBTB1, ITGB3, RBFOX1, SWAP70, ARAP2, CLSTN2, TANC1, MACC1, SLC35F5, DHRS3, SAMD5, CACNA2D3, MYO3B, LARGE1, CCN2, SESTD1, TNS3, CLIC5, MICAL2, PITPNC1, NHSL1, NAV3, ARL15, MYO15B, ITGB8, KCNIP4, WFDC2, KCNMB2, FXYD2, PAPLN, CADPS2, STIM2, GALNT11, ITM2B, BACE2, MSRB3, ATP11A, TFCP2L1, PCDH9, PTGER3, CIRBP, SAT1, FAM107B, TBL1X, GABBR1, STK24, CDC42BPB, DUSP16, NOS1AP, KITLG, WDR72, ARHGAP8, RCOR1, IL6ST, NRP1, SAMD4A, OGDH, PACSIN2, GSE1, SLC24A3, MAST4, TNFRSF11B, SLC45A4, ANKRD13A, ZNF846, MECOM, STK33, IPCEF1, ITGA1, PCDH7, RALGAPA2, ESYT2, GPR39, MSR1, SPATA13, TENM4, CSGALNACT1, WSB1, ALDH1A2, ATP10A, DEPTOR, PLAGL1, PTPRK, SORBS1, SPTAN1, SLC16A12, VCL, PCSK5, ANKRD36C, TENM2, PLEKHG1, RAPGEF3, RBBP8, GTF2IRD1, KLRG2, ELF1, TSPAN5, BCR, ACTR3, INPP4B, SASH1, CNTN4, SPP1, CTIF, ZNF608, WRN, NLGN1, ARHGEF3, ITGA3, PROSER2, VAV3, AASS, PLCE1, FIGN, THSD4, GDA, LTBP3, AP1S3, RGS12, FAM20C, ALPK2, SLC44A1, TANC2, EZR, ROBO1, ARHGAP18, C12orf75, CRYBG1, UNC13B, WLS, ATF3, PRKCI, KCNJ16, PDK4

Column: 41467_2022_34255_MOESM5_ESM.xlsx-TAL1-Unnamed_0
Caption: Supplementary Data 2
Genes (910): GNB1, FAM20C, EPS8L2, KRT19, UMAD1, CHSY1, FGD6, SPTAN1, ZFPM2, UVRAG, PRICKLE1, DSCAML1, CABLES1, ACTB, ITGA2, PLCB4, MYO6, FMNL2, SORBS1, EPB41L3, RALYL, KCNJ16, VCAM1, HIF1A, MYH14, CCDC88A, JARID2, NPC1, HOXD3, ARL15, MGAT5, VWA8, CSGALNACT1, TAOK3, PON2, GLDC, SIM1, ELL2, CRISPLD2, ZFP36L1, ANKRD36C, ESYT2, ARID5B, ROR1, INPP4B, OSBPL3, TMEM232, NFE2L2, NOTCH2, NIBAN2, SIPA1L2, GPR132, TEX9, ZEB2, GRHL2, RNF24, TACC1, PCED1B, PAX8, KAZN, CDC14A, DNAH14, MYO9B, DPP4, GALNT14, SYTL4, VCAN, ZMAT1, TRHDE, HSP90AA1, DPH6, RHOQ, LUZP1, IFT74, AP1S3, AFAP1, LMNA, CDK17, BMP2K, GRAMD1C, ITPRID2, AMMECR1, SLMAP, CDK6, MICAL3, GULP1, XKR6, INPP4A, SIM2, PRKCA, TANC2, FRMD3, PTPRD, TNFSF10, CCSER1, KIFC3, PARD3, DEPTOR, ABCB1, UBE3D, DLGAP4, TNS1, SLC44A1, GPC5, CADPS2, LITAF, FGD4, RHEB, PABPN1, IL18, MSRA, ENOX1, SESTD1, PPP1R9A, PPARG, TANK, ITGA3, LARGE1, IQCJ-SCHIP1, EHBP1, LDLRAD4, DMXL2, SLC20A2, NRG3, ARHGEF3, GRB14, PMEPA1, SLC23A2, GRAMD2B, SNX30, CBLB, ANAPC16, RAD9A, TPM1, LDB2, RNF213, IMMP2L, GOLGA8A, JADE1, EFHD1, PPM1H, MPPED2, EBF1, ABCC1, LNPEP, MAGI2, PLCH1, FOCAD, CCND3, KSR2, PLA2R1, CELF2, ARHGAP17, MYO1D, ATP6V0A1, PTPN3, DCDC1, ROBO2, SESN3, RCAN1, ENO1, CDKL2, FAM107B, FGFR2, SH3GL2, CDC42BPA, CCDC178, CACNA2D3, NALF1, SETBP1, MBOAT1, TENM3, ADAM17, CCNL1, PRAG1, CALD1, TCF7L1, SLC2A9, TNFAIP2, COL28A1, ZNF331, ARGLU1, PABPC1, IFT80, GCNT2, ACSL4, GALNT2, TBC1D4, COL27A1, MGST3, CCDC148, RHOBTB1, ANTXR1, SIK2, OXR1, CRACDL, PLCE1, RANBP17, NFIC, MTSS1, SDK1, BTBD3, KLHL13, CIT, PDE1A, LSAMP, FAM227B, INTS10, CCNL2, TNFAIP8, PDE10A, TSPAN5, TIMP3, PICALM, OSBPL8, RAB11A, TLN2, SPATA13, METAP2, COPG2, ST6GAL1, TTC7B, CRYBG1, PLXDC2, LGR4, SLC4A4, PATJ, MALT1, RAB8B, CA12, TSHZ2, TRPM3, MTURN, GPC6, ITGB1, SULF1, TMTC1, EGLN1, MPDZ, CLSTN2, CD55, L3MBTL4, RHOBTB3, ANXA11, MUC1, DENND5A, SAMD12, ITGB6, ITSN1, SLIT3, LRRC1, SRGAP3, RAB11FIP3, DOCK4, C12orf75, GSE1, TSGA10, EPS8, BLNK, PELI2, KANSL1L, SH3RF1, TAF2, ADAMTS3, IL4R, PKP4, TMEM178B, JUND, LNX1, GABRP, EPB41L2, EZR, SKAP1, ALPK2, RBMS3, FBXO34, HMCN1, DGKH, TPST1, NEDD4L, KCNIP4, TNFRSF19, RNF217, STX12, UGT8, COQ4, COBL, MET, MEIS2, LIMS1, EDIL3, EVA1C, STOX2, SGMS2, MYO5A, RP1, RARB, CFAP70, LMCD1, OSBPL9, THSD7A, EGR1, PPP4R1, RBMS1, KALRN, ATP2C1, DIP2C, SHLD2, MSRB3, SLC16A5, ICA1, TRIM2, SGPP1, ZNF516, PCCA, WDFY3, NECTIN2, FYB2, RRAS2, KIF21A, MID1, MAP7, ARAP2, FGF13, PGGHG, AKT3, PLCB1, PLEKHA7, FXYD2, TPM4, ITGB8, MRPS6, SGMS1, PTPN14, NEGR1, SEMA5A, RCAN2, AKAP12, MAP3K21, UBE2E3, SCN3A, MB21D2, ZBTB38, LANCL1, USP9Y, SNTB2, ITGA1, RAB31, CNKSR3, GALNT7, LMO7, DSTN, GLUD1, IPCEF1, COL4A4, TMEM164, LPP, TGFBR3, IVNS1ABP, CRTC3, VPS37B, ANKRD11, MYO3B, TOM1L1, TSC22D1, DOK6, HIPK3, THBS1, TRMT9B, ESR2, ABI3BP, IFNAR2, VAV3, PGCKA1, OSMR, TMTC2, GALNT18, ATP11C, FBXL7, PCLO, NCEH1, PER1, LTBP3, HDAC9, ATP6V1A, UPP2, ROBO1, PLEKHA1, CDK14, ACACB, TFDP2, RUNX1, PITPNM2, SOD2, NXN, SPTBN1, USP32, RAPGEF1, DACH1, KITLG, RERG, DOCK8, DCBLD2, KCTD8, PLPP3, SUSD4, SLC26A7, PDE9A, CCN2, GRB10, NOX4, EXT1, CAPZB, ATP1B3, ARL17B, NEBL, RALGPS1, ZNF83, MTERF1, MAP4, SPATA6L, ARHGEF7, DMD, COL12A1, RAI14, PAWR, MGMT, MGLL, SCN7A, ARHGAP29, PPP1R12B, SLC8A1, TNS3, ABLIM1, BNC2, NR3C2, PHLDB1, ITPR3, TCAIM, DNAH6, TGFBR2, PLSCR1, AFF1, NFKBIZ, CORO1C, TJP1, FILIP1L, TNC, MYO1B, MAGI3, GAREM1, DST, RAP1B, SLC15A1, SKI, CDH6, RANBP3L, ACSS3, COL4A1, SOBP, PRKD1, IL7, GNGT1, NINL, WDR72, MACC1, ITGAV, ZFP36, PLPP1, RHBDD1, TMEM260, ELF3, CPEB3, CCDC171, UGT2B7, PAPSS2, TENM1, FRY, RETREG1, ANKS1B, ABR, NOS1AP, MSN, ACSM3, TRIO, GPRIN3, BBOX1, CDH16, COL25A1, NRP1, DNM3, SUSD6, SSH1, FAM135A, PIP4K2A, PLEKHG1, AASS, CAMK2D, PFKFB3, TMEM165, ACSL3, PCDH7, CASR, NFKB1, PIGR, LRRIQ1, PKHD1, SOX5, POF1B, GHR, MMP7, SLCO4C1, CLMN, EVC, ADK, WWP2, STK24, GAK, CEMIP2, PTBP3, P3H2, TMEM117, TRABD2B, EHF, COL4A2, UTY, DHRSX, MIDN, ERBB4, PAK1, DTNA, IL6ST, DLG2, CDH2, ANO6, PRKCQ, PLA2G12A, ACSM2A, SCMH1, PLCL1, SCNN1A, MTHFD2L, TJP2, DDX5, LRMDA, LIPH, PEAK1, PDLIM1, TC2N, ST3GAL4, PSAP, FRMD4A, ITPR2, CLINT1, MAL, ABO, QTMAN, NF2, EFCAB13, PAPPA, MRPS31, ARHGAP10, GDA, PRKG1, ZHX3, DOCK11, AAK1, FSTL1, LIMA1, ALCAM, ADAMTS9, NEXMIF, NCOA2, PROM1, FBXL4, LTBP1, EGFR, RNF149, NEDD9, CREBRF, STK3, DISC1, CMIP, SLC12A1, SLC39A11, ZNF44, MSR1, RAPGEF2, KCNJ1, RBKS, PARP8, ZNF462, LPGAT1, ABCC4, THSD4, SMAD2, CTNND1, SLC2A3, LRRK2, RALGPS2, PACRG, GATA3, ATP13A3, MEF2C, ZEB1, UBE2E2, KLRD1, SEPTIN10, FBXL2, RNF150, ETNK1, PLEKHA2, SAMD5, EPAS1, AK3, LHFPL3, PDE7B, PCDH9, USP36, NCKAP5, CLDN1, PCSK5, COL4A3, OTUD7B, PRKAG2, ANKRD44, KLHL29, PDE7A, MAP2, KCNJ3, FRMD4B, NLGN1, BCAR3, TFAP2B, GIT2, ANXA3, CLIP4, FGFR1, NAMPT, PKD2, BACH2, WEE1, FUT8, AFF3, GLCCI1, COBLL1, FLNA, CAMTA1, SLIT2, KCP, ARHGAP24, CLDN10, DLC1, SERINC5, LIMCH1, RGL3, IQGAP2, PALLD, SPP1, PPFIA2, UACA, NFIA, TMPRSS4, RAB27A, BICD1, ZNF608, SGCE, PDLIM5, HNF1B, PTPN1, CPNE8, AUTS2, CRIM1, ENTREP2, SPATS2L, CHP1, PPFIBP1, KLHDC10, CPEB2, ARRDC3, LHFPL6, SHROOM3, KANK1, SSH2, ACP3, EMP1, MACROD2, CDC42SE2, CPM, FREM1, NNMT, FOSL2, BMPR1B, SLC5A3, ZBTB16, CAPN8, EFR3A, FOXP2, PDE1C, DEFB1, PRRG1, MSANTD2, ENPEP, CCN1, FERMT2, FGF14, LRP2, ARHGAP42, ANK2, GAB2, DNAI4, EML4, GNAI1, B4GALT1, ACTN1, FOXN3, CGNL1, PDE5A, GNE, ARHGAP8, ASTN2, RNF130, SYNE2, RASAL2, NR1H4, RAPGEF3, CEP112, SUGCT, FCHSD2, LAMC2, PTH1R, ADGRG6, ELOVL5, MYO9A, MCC, DLGAP1, NAALADL2, HDAC4, EPHA7, CCDC50, BICDL1, CPAMD8, KCNT2, RBBP8, ABCC3, EPB41L1, IGF2BP2, PHACTR1, SUSD1, BMPR2, PBX3, SPTLC3, N4BP2L2, WWC2, INSR, NLGN4Y, MYO15B, DIAPH2, SYTL2, MPC1, MYRFL, DENND2B, ERRFI1, ERMP1, CHL1, EVL, PLCL2, KIF1B, AOPEP, KCTD1, TOX, SLC38A2, PAPPA2, ATP1B1, ABTB2, GRIP1, TFCP2L1, MYO5C, TMEM14B, MAN1C1, WSB1, ATP10D, GTF2IRD1, CDKL1, MYLK, PDK4, STK32B, PRELID2, CFAP221, EFNA5, PPP1R14C, MYH9, CTNNB1, NUP88, DENND2A, HPCAL1, CYS1, LRBA, SRGAP1, FIGN, PDZRN3, APBB2, MIOS, HIP1, RANBP2, NDRG1, ARHGEF38, NOS1, CACNA1C, MECOM, KLF7, RIMBP2, ZDHHC14, TRAK1, DENND4C, LDHB, SHB, STK38L, ESRP1, SLC14A2, ATP6V0E1, PIK3C2G, RAPGEF5, CYTH1, TCF4, CACNA2D1, COL8A1, S100A6, SPTLC2, ELF1, CLIC4, SOX4, PTPRO, PRKX, CLCN5, RFTN1, SEC14L1, SASH1, PHLDB2, WWC1, PALM2AKAP2, STAT1, RYR3, LRRFIP1, PFKP, NCK2, MAP2K3, ELK4, HOXB3, KIF12, KCNJ15, STRN, SIPA1L1, ATP1A1, FOS, NPAS3, MACF1, UGCG, MFHAS1, FAT1, FAM20A, TSPAN8, PRUNE2, RASGRF2, GSTO2, SEMA3C, PAQR5, SULT1C2, PDE3B, SMS, NCOR2, LLGL2, NR4A1, DZIP1, KIF26B, MAPKBP1, NBEA, PLCG2, TBC1D9, RUSC2, KIZ, ANXA1, CALCR, ENAH, COL14A1, DNAH7, HSPG2, NFIB, IGFBP7, TTC28, MAST4, OCLN, ATF3, FHOD3, USP53, FNIP2, ASAP1, DAPK1, PHACTR2, ZNF33A, CYFIP2, SLC16A10, CYSTM1, ESRRG, CCM2, CNN3, PDE8A, CLU, MCTP1, ETV6

Column: 41467_2022_34255_MOESM5_ESM.xlsx-TAL2-Unnamed_0
Caption: Supplementary Data 2
Genes (461): PLCL1, CLASP1, CCN2, DENND2B, EPB41L3, VMP1, CPQ, PDE7B, SEMA4B, SLCO3A1, LARGE1, ARNT2, COL8A1, GULP1, FAM20A, ELL2, GPC6, ZBTB16, TRAF3, SFMBT2, SPATS2L, MFHAS1, PPM1H, CCDC57, GPRIN3, NOX4, SDC4, FOXN3, CRISPLD2, DYNC2LI1, BACH2, RERG, MAGI3, SLC12A1, BICC1, EZR, PCED1B, UBASH3B, PER1, RIMKLB, RUNX1, OBSCN, STARD13, DACH1, EEF1A1, TBC1D16, ZEB1, MAPK8IP3, HIPK2, WWTR1, NTN4, ANK2, SULF1, FRMD4A, VAV3, PEAK1, CDKL5, ACACB, ENTREP2, DOCK8, LITAF, SAMD12, PTGER3, CCND3, GLS, BMP2K, PAPPA, MPPED2, IFNAR2, HS3ST1, PDZRN3, NEDD4L, PROSER2, CLIP2, SLC16A12, TMTC1, CADM1, PTPRF, JARID2, PTPRD, ST14, CHL1, CHST9, NRG1, KCNQ3, ADGRF1, NEDD9, CHSY1, DNM2, SLC8A1, ERMP1, MCTP2, NEK11, MYO5B, PDE3A, ZFP36L1, ST6GAL1, NIBAN2, TACC1, PLXNB2, AP1S3, RELB, CBLB, FRAS1, TNFSF10, CA12, ITGA1, UGCG, RGS12, MLLT3, GRM8, PON2, CPAMD8, ACTN4, DNAH14, DCDC2, FBXL7, ANXA3, PTPRJ, NAMPT, BICDL1, UTRN, IL18, TOX, RANBP2, TEX9, WNK1, EMP1, SHISA9, BNC2, TNFAIP2, RHEX, ARL15, PGCKA1, ALCAM, PSD3, FREM1, ITGB6, PAPPA2, EDIL3, HIVEP3, PAX8, BMPR2, GRHL2, PROM1, FARP1, PLPP3, NR4A1, SH3BGRL, COL5A2, PDE10A, KRT19, MAN1A1, TSHZ2, PDE1C, CHKA, PSAP, PPP4R1, PACRG, XKR4, MYO9A, CTSD, PDXK, WWC1, PLXDC2, RP1, GHR, TGFBR3, EPAS1, THSD4, PIK3C2G, ADGRA3, PABPC1, NDRG1, SNX10, MALT1, DEPTOR, RHPN2, ZSWIM4, RGL3, PPARG, PCDH9, PTH1R, PLCL2, PATJ, SVIL, KCNJ16, DLC1, TRABD2B, BAZ1A, FHL2, WDR72, KIFC3, RCAN2, ANKLE2, USP54, CELF2, OSBPL10, SYNE1, MGAT5, LAMC2, SYNE2, MID1, BCL2L1, DLGAP4, CPD, OXR1, MTAP, BBOX1, SLC38A2, FOXP2, PTH2R, RAP1GAP2, EBF1, LRP2, FUT8, PDK4, SAMD4A, CALD1, GOLGA8B, NFKBIZ, DLGAP1, PLPP1, SORBS1, MCC, DLG2, SCD5, SLC35F3, CDH1, AFF3, MACC1, MOB1B, NPNT, MAML2, KALRN, NRG3, P3H2, RHOBTB3, COL27A1, PTPN14, TPM1, PLCB1, GDA, EPHB2, PRICKLE1, CAB39, SLIT2, GSE1, CREB5, DENND5B, TRPM3, ELOVL5, ABCC3, CLCN5, CSGALNACT1, NHS, SLC2A3, PDE4D, INSR, PIP4K2A, AIF1L, SLC16A10, SGPP1, TMEM51, SIPA1L3, PLA2R1, TNFAIP8, STOX2, HOXB3, SKAP1, DGKH, FOXO3, NCEH1, PALM2AKAP2, ZNF331, PFKP, CACNA2D3, PLEC, ELF3, HUNK, C3, KHDRBS3, CADPS2, RNF19A, PDE1A, MYH10, MECOM, MET, SEMA3C, FGF14, MAP3K1, TNIK, SGPP2, RNF144B, COBL, UBE2D2, RNF213, PBX1, OCLN, TMC4, ANXA2, ZMIZ1, EPS8L2, EPS8, MTSS1, ATP1B3, SYTL2, CDK17, KIAA1671, TSC22D2, PUM3, NXN, PKHD1, BAIAP2L1, MYO1B, LDB2, PALLD, LHFPL6, LYN, AKAP12, ZNF83, BMPR1B, MYH14, EFCAB13, OFD1, DPYD, IQGAP2, TSPAN5, ATP11A, TJP2, ACTB, HRH1, TCF4, QKI, ARHGAP29, MMP7, RANBP17, ACSL4, GALNT14, ADGRL2, COL4A1, DCBLD2, TGFB2, ITPR1, SMARCC1, MEIS2, PRKG1, FKBP5, SGMS1, RAPGEF1, PDLIM5, PMEPA1, RBFOX1, PRKAG2, JUND, DMD, GTF2IRD1, ITGB8, CREM, ANXA11, MYO3B, PLEKHH2, TGFBR2, ANXA1, SLIT3, TCF7L1, BICD1, UACA, PCDH7, FNDC3B, KLHL13, ANKRD36C, RASA2, ZNF608, TPM4, CACNA2D1, INPP4B, TNS1, FOS, IRF3, SHROOM3, EPB41L1, KCNJ3, FOXO1, TIMP3, MAGI2, LMCD1, MICAL3, KSR2, GATA3, PDE3B, CCN1, DOCK4, FGD6, SOX5, BCL2, CACNA1C, PLXNB1, EHMT1, PCNX2, EPB41L2, RBMS3, GPC5, KRT7, ZNHIT6, ZFPM2, MBNL1, KIF12, NEGR1, LSAMP, TRIO, PLCG2, ANKRD6, RPL13, EHF, FILIP1L, IGF2BP2, GIPC1, IQCJ-SCHIP1, RAB11FIP1, ITGA3, PAPSS2, CDR2, ARHGAP8, SEC14L1, ITGA6, NLGN1, DENND2A, THSD7A, CELSR1, RALYL, ZEB2, FYB2, PGGHG, ACSM2A, SRGAP3, SAMD5, SLC44A1, KIRREL1, SLC26A7, THBS1, PITPNC1, GPR39, CFTR, PKP4, CFAP221, WBP1L, KCP, HYDIN, MSR1, ITPR2, SLC45A4, MSRB3, TMEM178B, SLC44A3, GPR132, CGNL1, SLC14A2, ITGB3, FHIP1A, SHANK2
